Paper: PMC8476775
Source: Rummagene, which extracts columns of genes from supplementary tables. Genes are given as human symbols even where the study used another organism, and not in the table's order.

Column: mmc1.xlsx-Supplementary_table_1_v1_1-Unnamed_2
Caption: Supplemental Table S1
Genes (535): TEX13A TCTA PRC1 NANOS2 FAM193A PFDN4 TMEM88 HEYL TRAFD1 GMNN SGIP1 MCRIP1 ZNF154 C8orf48 LIN28A SDCBP2 MCM6 CCDC89 MEIOC QRICH2 ALG14 VGF FANCD2 MAPDA CFAP161 PLD2 MROH7 ORC2 ENDOD1 SNRNP48 SPATA20 TRIP12 IGDCC4 CENPE CFAP96 ABCA7 GYPC PDE7A CBL AGFG2 KLHL35 PCDHGA10 RAB5C LIPE ENGASE SKIC8 ZMIZ1 ZFAT SOX9 DVL1 SPIDR OGDHL C9orf85 ODF4 LSM3 SLC25A22 ARHGEF2 PP2D1 PWWP2B N4BP2 AQP10 FAIM2 NQO2 ANTKMT STRIP1 SLC25A46 PBXIP1 CAPSL CHD3 FHL1 ZKSCAN4 SEMA6A TOMM20L TPP1 SCYL3 TDRD5 MTSS1 SPATA12 HES5 ELK1 NOL11 INTS3 SERINC2 TRAF4 SARS2 DGKE H1-8 CNNM4 BCL6 JHY SNCB TMOD2 SMAD5 MANBA SYNGR4 CXCL12 KLHL27 TSKS NMNAT2 VARS2 OLAH GOLM1 FIBCD1 ARAP1 POFUT1 PDC NIPA2 AJUBA BCL7B ESRP1 SMC1A UBA6 HAX1 AKAP19 CRYGD SCNN1D LRP8 JDP2 FABP12 DIAPH1 CNOT12 ELAC2 LCA5L CCNE2 RGS17 LMTK1 ITLN1 CCNA2 ZFAND5 PLIN2 POLG2 HARBI1 SPACA7 NANOS3 INTS1 ZMAT3 CA12 SPICE1 COL18A1 SINHCAF RSPH14 AP4M1 SFRP1 RCOR3 SHTN1 AP1S2 DHRS9 BRF1 CRTC1 C10orf90 TCL1A SH2D7 MAP3K1 RCN2 PFAS CCNB1 ZEB1 USP29 MTSS2 LRRIQ3 FGFR3 ZNF275 CRB2 H1-1 ARSK S100A3 ACER3 ADAR SCML1 MYCBPAP HTR7 DPY19L2 KSR2 PCIF1 KCTD18 MT1E IDH2 MAZ BSG ARID3A WARS2 TCFL5 CYB5R2 CFAP77 ASF1B TIMELESS PPP1R36 SUN3 MRPL15 PIP4K2A CIBAR1 NFASC APC TBC1D21 SLAIN2 TPX2 GPRC5B SPANXD FILIP1 GEMIN2 KNSTRN CREM LRFN4 GMIP ADAM32 CHD2 KCNH8 RHOXF1 C10orf62 NFKB1 HCFC2 OTUD6A WDHD1 NLE1 FRG1 TM9SF3 ZNF19 PAPOLG MAST4 ETNK1 PRMT2IP ARMC12 AHR RIPK2 USP11 GUCA1B FHIP1A RHOBTB2 PPARD TSSK4 HCCS TAF1A TIMM17B AZGP1 RUNDC3A COXFA4L3 BACH2 OGA ALDH18A1 CHAF1A CDHR4 GNAI3 MIER1 DBN1 OIP5 LCMT2 FAABTP COQ7 GPRASP2 NOXO1 ZFPM1 NUP155 SYNE3 CNOT2 RSF1 VPS18 GALNT12 DNAJC21 KLF4 FZD7 DDX20 KATNBL1 MLYCD FAM221B NLRP14 UNC119B ST6GALNAC1 PIN4 KIF17 SPATA24 EVI2B TRIM22 INA RPLP0 CCDC142 DAPL1 RAB43 BCO2 CENPF PCGF3 VSIG4 CASC3 SNAPIN PICK1 GHITM TNFRSF8 SPINK2 C8orf88 EEF1G PDS5A CLTCL1 BIRC3 LYAR MAGEB18 HACD3 AURKAIP1 ZFYVE26 PRSS54 AP1S1 NKX3-1 ACE CLPTM1 HMX2 SPMIP8 GRAMD1C SLC16A7 ACVRL1 SPATA32 MRPS27 SPON2 CDCA2 DDX60L GULP1 CARHSP1 DUSP15 TDP2 DNAAF1 PTGIS CBLC SLC51B PRDM5 CCNA1 SHOC2 RNF114 PPP3R2 POLR3G DHX33 KMT2D SPATA17 LYPD6 DR1 INCENP CCDC39 TTK PMS2 CDK1 SPC25 PLEKHB2 LRRC39 KAZN KIF3B TPPP2 FMN1 PLCL1 DDX47 BAG5 CMTR1 DPF1 MAGEB2 PKN2 DACT1 SPATA33 MS4A6A LBR SPATA31F1 C1orf87 SRP19 ATP5MC2 NUCKS1 ABHD14A MEI1 SIL1 DMRT3 TOMM70 CIMAP1A SAMHD1 RPGRIP1 SLC6A2 DNAH10 ENHO CHAMP1 DCX HGH1 PCP4L1 ASNS MLLT10 POGK ELOB CFAP53 SMIM24 CDC14A BPTF ELAPOR1 SESTD1 TRIO C16orf89 CCDC66 TEX14 DPCD GLS WLS GAA TRERF1 GPC4 OXCT2 TMEM250 CES2 PYCR1 ICAM1 YJU2 CERS1 ZBTB32 GNA12 ERMARD DBNDD2 CDYL WEE1 H1-10 DPF3 PSMG3 FOXP4 ACADSB MCM9 PTTG2 FUNDC2 MPG TMF1 SUCLG2 RNF32 PLS1 NKAIN3 MTURN SIRT4 GSG1L CNOT11 PPRC1 CCDC9 C16orf86 CATSPERQ ACACB CDC42EP5 LCA5 CNR1 RFLNA CYLC1 SLC27A3 LRRN1 SMURF2 RGS8 LRIG1 MORC2 PDGFRB TRAPPC6A CHCHD3 RAD18 ANAPC2 UBE2N EXOG CCDC47 PTN KLHDC1 EPB42 C16orf46 PRKX TDRD1 FBXO31 FKBPL CSK SVEP1 NEU3 FBXW7 FAR2 FKRP SP140 ACSL1 TSPYL5 PCMTD1 ARPC3 CENPT C19orf53 HLA-B ABRACL CHFR FCGR3A RSPH6A BTNL8 HEATR5B FANCE ADGRG5 NBR1 BCL7A MACROH2A2 ZNF677 MAGT1 CETN3 FBXO42 FLT4 CAMK1D MAGEA8 DEDD MAG FBXO16 MRPS24 MTR MAGEB1 WT1 PGAM2 GABARAPL1 RPS6KC1 PRSS37 ZBTB43 GALT GPR162 POLI ILRUN PHF6 NUFIP1 XIAP SAP30 FAM50A CDC42EP1 CDK19 MRPL50 KIAA0319L MKS1 ZFYVE9 CCT2 KRT222 OBI1 HMGA2 CTNNBL1 TMEM158 LYZL6 HIPK2 SLC26A8 ICA1L LPCAT4 ANAPC5 ALKBH6 ERF EMC9 ZBTB21 MON1B NUP50 LETM2
